Paper: PMC5951856 (part 4 of 6)
Source: Rummagene, which extracts columns of genes from supplementary tables. Genes are given as human symbols even where the study used another organism, and not in the table's order.

Column: 41467_2018_4008_MOESM3_ESM.xlsx-18-Gene
Caption: characterize SeC, we performed whole-exome sequencing and selected transcriptome analysis on a cohort of 3**2**  Supplementary Dataset 2
Genes (2285): A2M, A2ML1, A3GALT2, AAK1, ABCA10, ABCA2, ABCA6, ABCA8, ABCA9, ABCB9, ABCC11, ABCC3, ABCC5, ABCC9, ABHD1, ABITRAM, ABLIM1, ABO, ACAD11, ACAP1, ACAP2, ACER1, ACIN1, ACLY, ACOT9, ACRV1, ACTR1B, ACTR6, ACTR8, ACTRT2, ACVR2A, ADAM7, ADAMTS14, ADAMTS17, ADAMTS20, ADAMTS6, ADAMTS7, ADAMTSL1, ADAR, ADARB1, ADARB2, ADCY1, ADCY4, ADCY5, ADCY6, ADCY7, ADGB, ADGRB2, ADGRE1, ADGRE5, ADGRF4, ADGRG2, ADGRL1, ADGRL2, ADGRL3, ADGRV1, ADPRHL1, AFF2, AFG1L, AGBL5, AGFG1, AGGF1, AGRN, AHCTF1, AHI1, AHNAK2, AHR, AHRR, AICDA, AIG1, AIMP1, AKAIN1, AKAP9, AKNA, AKT1S1, AKT3, ALDH1L1, ALDH3B2, ALDH4A1, ALOX12, ALPI, ALPK3, ALX1, AMDHD1, AMER3, AMFR, AMIGO1, ANAPC4, ANK1, ANK2, ANK3, ANKAR, ANKFN1, ANKHD1-EIF4EBP3, ANKIB1, ANKRD13C, ANKRD16, ANKRD35, ANKRD36C, ANKRD37, ANKRD42, ANKRD54, ANKRD55, ANKS3, ANO2, ANO6, ANO7, ANTXR2, ANTXRL, AP1G1, AP2A1, AP2A2, AP3B1, AP3B2, AP4B1, AP4M1, AP4S1, APBA3, APH1B, APLP2, APOBEC3D, APOC4, APOL1, APTX, AQP12B, AQR, AR, AREL1, ARFGAP3, ARFGEF1, ARHGAP10, ARHGAP24, ARHGAP29, ARHGAP40, ARHGAP45, ARHGEF10, ARHGEF2, ARHGEF25, ARHGEF26, ARID1A, ARID1B, ARIH2, ARL8B, ARMH1, ARMH4, ARPP21, ARVCF, ASAH1, ASAP2, ASB3, ASCC3, ASH1L, ASIC3, ASNSD1, ASPH, ASPHD2, ASPSCR1, ASS1, ASTN1, ASXL1, ASXL2, ASXL3, ATAD2, ATAD3C, ATF2, ATF7, ATG12, ATL1, ATL2, ATM, ATOSB, ATP10A, ATP10B, ATP10D, ATP11A, ATP12A, ATP13A2, ATP1A1, ATP1A4, ATP1B3, ATP2B3, ATP5MG, ATP5PO, ATP6V0A2, ATP6V0A4, ATP6V1A, ATP6V1H, ATPSCKMT, ATRNL1, ATXN2, ATXN3, ATXN7, ATXN7L2, AUP1, AXIN2, AXL, B3GALT5, B3GAT1, B3GNT6, B3GNT7, B4GALT2, B4GAT1, BACH1, BACH2, BAG4, BAIAP3, BBS1, BBS9, BBX, BCAM, BCKDHA, BCL11A, BCL7A, BDKRB2, BDP1, BEND2, BEND3, BICD1, BICRA, BIN1, BIRC6, BIRC7, BLMH, BLTP1, BLTP3B, BMP6, BMPR1A, BMPR1B, BNC2, BNIP2, BNIP5, BNIPL, BORA, BPTF, BRD10, BRD8, BRINP3, BRWD1, BSN, BTBD2, BTNL8, BUB1, C10orf120, C11orf21, C1QTNF12, C1QTNF8, C1orf159, C5orf15, CA9, CAAP1, CABIN1, CACNA1B, CACNA1E, CACNA1G, CACNA1I, CACNA1S, CACNA2D4, CACNB2, CAD, CADM2, CADPS, CALCOCO1, CALD1, CAMK2D, CAMKK2, CAMSAP1, CAMSAP3, CAMTA2, CAPN11, CAPN15, CAPZA1, CARD14, CARD6, CARMIL1, CASKIN1, CASKIN2, CASP10, CASP5, CASZ1, CATSPERT, CBARP, CBS, CBX4, CBY3, CC2D2B, CCDC110, CCDC136, CCDC142, CCDC148, CCDC178, CCDC183, CCDC191, CCDC30, CCDC38, CCDC39, CCDC7, CCDC71, CCDC85C, CCDC87, CCDC9B, CCKBR, CCNG2, CCNL2, CCR5, CCSAP, CCT8, CD19, CD22, CD300A, CD36, CD3D, CD40, CD55, CD84, CD9, CD93, CDC14B, CDC23, CDC42BPG, CDC42EP3, CDC50B, CDH18, CDH19, CDH23, CDH26, CDHR2, CDK10, CDK3, CDK5RAP2, CDKL5, CDO1, CDT1, CEACAM20, CEACAM4, CELA3A, CENPE, CENPF, CENPI, CEP104, CEP128, CEP162, CEP164, CEP192, CEP295, CEP44, CEP68, CEP85L, CFAP36, CFAP46, CFAP65, CFAP70, CFAP95, CFDP1, CFH, CFP, CGGBP1, CHAT, CHD1, CHD3, CHD4, CHD5, CHD7, CHD8, CHD9, CHDH, CHMP1A, CHMP2A, CHMP3, CHRD, CHRNA3, CHRNA9, CHST11, CHST13, CHST2, CIAO1, CIBAR1, CIC, CIMIP2A, CIROZ, CIT, CLASP2, CLASRP, CLCN7, CLDN6, CLEC11A, CLEC16A, CLEC4F, CLIC4, CLIP2, CLPB, CLSTN1, CLSTN3, CLUH, CLVS2, CMIP, CMSS1, CNGA1, CNGB1, CNIH2, CNNM1, CNNM3, CNOT4, CNRIP1, CNTNAP2, CNTNAP3, CNTNAP4, CNTRL, CNTROB, COG2, COG7, COL11A1, COL16A1, COL24A1, COL25A1, COL27A1, COL28A1, COL2A1, COL4A1, COL5A1, COL5A3, COL6A1, COL6A3, COL7A1, COMMD3-BMI1, COMP, COPB1, COQ7, CORO6, CORO7-PAM16, COX14, COX15, CPA1, CPAMD8, CPAP, CPB1, CPN2, CPS1, CPSF2, CPT1A, CPVL, CPXM2, CRACD, CRAMP1, CRB1, CRCP, CREBRF, CREM, CRHR2, CRIP2, CRISP3, CRMP1, CROT, CRTAC1, CRYAA, CRYBG3, CSF2RB, CSMD1, CSMD2, CSMD3, CSN2, CSNK1D, CSNK2A1, CTAG2, CTAGE4, CTBP1, CTC1, CTDP1, CTH, CTNNA2, CTNND2, CTPS1, CTR9, CTSD, CTSG, CTU1, CTU2, CUBN, CUL2, CUL4A, CUL7, CUX1, CXADR, CYBB, CYFIP1, CYFIP2, CYP46A1, CYP4A22, DAAM1, DAAM2, DAP, DAW1, DCAF1, DCAF6, DCAKD, DCD, DCHS2, DCLK1, DCPS, DCST2, DCSTAMP, DCTN2, DCTN5, DDAH1, DDX11, DDX3X, DDX3Y, DDX42, DDX52, DDX60L, DECR2, DEFB112, DEMA1, DENND10, DENND1B, DENND4A, DENND5B, DEPTOR, DGKG, DGKI, DGUOK, DHCR7, DHX29, DHX34, DHX38, DHX57, DIAPH3, DIDO1, DIP2C, DIPK1B, DISP3, DLC1, DLG4, DLG5, DLL1, DMAP1, DMD, DMPK, DMXL1, DNA2, DNAAF1, DNAAF5, DNAH11, DNAH14, DNAH17, DNAH2, DNAH8, DNAJB11, DNAJB14, DNAJB7, DNAJC14, DNAJC16, DNAJC21, DNAJC8, DND1, DNMBP, DOCK4, DOCK5, DOCK6, DOCK9, DOK1, DOK6, DOK7, DOP1A, DPF1, DPYD, DPYSL5, DRD2, DROSHA, DSC1, DSC3, DSCAML1, DSE, DSP, DSPP, DST, DTWD2, DUOX2, DUSP12, DUSP4, DUSP6, DVL1, DVL2, DYDC2, DYNLT3, DYSF, DZIP1, EBF1, EBF3, ECEL1, ECI2, ECT2, EDIL3, EDRF1, EEF1AKMT1, EEF1D, EFCAB6, EFEMP1, EFTUD2, EGR3, EHBP1, EIF2B4, EIF4B, EIPR1, ELAC1, ELAC2, ELAPOR1, ELAVL3, ELFN2, ELN, ELOA2, ELP3, ELP6, EMC4, EMSY, EMX1, ENDOU, ENOSF1, ENOX1, ENPP5, ENTPD5, ENTREP2, EOLA2, EPB41, EPB41L3, EPB42, EPGN, EPHX1, EPPK1, EPRS1, EPS8L2, ERBB3, ERFE, ERG, ERICH3, ERICH6, ERMARD, ERP27, ESPNL, ESRP1, ESRRA, ESS2, ETF1, EXD3, EXOC2, EXOC3L4, EXOC5, EXPH5, EXT2, EYA1, EZR, FA2H, FAM114A2, FAM131B, FAM149A, FAM151B, FAM167A, FAM169A, FAM171A2, FAM177A1, FAM186A, FAM193A, FAM20C, FAM216B, FAM219A, FAM222A, FAM227B, FAM228B, FAM229A, FAM234A, FAM47C, FANCC, FANCL, FAP, FARSA, FASTKD1, FAT1, FAT2, FAT3, FAT4, FBLN2, FBLN7, FBN2, FBN3, FBP1, FBXL17, FBXL19, FBXL4, FBXO11, FBXO36, FBXO4, FCHO1, FCN1, FCRL2, FDX1, FEM1C, FER1L6, FERMT3, FEZ1, FFAR3, FGD3, FGD5, FGD6, FGF14, FGF20, FGGY, FGR, FHIP1A, FHOD1, FIBCD1, FICD, FIGN, FKBP1A, FLRT2, FLT1, FLT4, FLYWCH2, FMN2, FMR1, FN1, FNDC3B, FNIP2, FOXC1, FOXJ3, FOXP2, FPGT-TNNI3K, FRAS1, FRMD3, FRRS1, FRYL, FSD1L, FTCD, FTSJ3, FUZ, G3BP2, GABPB1, GABRA5, GABRB2, GABRP, GABRR2, GALNT13, GALNT16, GALNT18, GALNT4, GALR1, GANAB, GAREM2, GARIN3, GAS6, GATA4, GATAD2A, GATB, GCC2, GDF11, GDI1, GDPD2, GEM, GFAP, GFM1, GFRA1, GGT5, GGT6, GIMAP2, GJA3, GKAP1, GLB1, GLI2, GLI3, GLIS3, GLOD4, GMDS, GMEB2, GMPR, GMPS, GNA11, GNAS, GNB1L, GNB5, GNPDA2, GNPTG, GOLGA2, GOLGA6A, GOLGA6B, GOLGA6D, GOLGA6L1, GOLGA6L2, GOLGA6L22, GOLGA8J, GOLGA8M, GOLGA8T, GOLT1B, GORASP2, GPCPD1, GPI, GPR158, GPR19, GPR39, GPR61, GPR78, GPRC5A, GPRIN3, GPSM1, GRAMD1A, GRAMD1C, GRAP2, GRIA1, GRIA4, GRID2, GRIK1, GRIK3, GRIK4, GRIN2A, GRIN2B, GRIN3A, GRIP2, GRK4, GRK6, GRM5, GRM7, GRPEL1, GSDMD, GSE1, GSN, GSTK1, GSTM5, GSTO2, GTF2H3, GTPBP2, GUCY2D, GYG1, H1-3, HAAO, HADH, HADHA, HAPLN2, HARS1, HCN3, HCN4, HDAC6, HDGFL2, HDX, HEATR1, HEATR4, HECTD3, HECTD4, HECW1, HEG1, HELLS, HERC1, HERC2, HERC3, HEXA, HEXD, HEY2, HGS, HIC1, HIC2, HIP1, HJV, HMBOX1, HMBS, HMCN1, HMCN2, HMGB1, HMGXB3, HMMR, HNF1B, HNRNPF, HNRNPU, HNRNPUL1, HPS1, HRAS, HRNR, HS1BP3, HSD17B4, HSD17B7, HSF5, HSH2D, HSPA14, HSPA4, HSPA8, HSPBP1, HSPG2, HTT, HYDIN, HYI, IARS2, IBTK, IDE, IFI27L2, IFIH1, IFNA10, IFNA16, IFNA6, IFNG, IFNLR1, IFT122, IFT172, IGF1, IGF1R, IGF2BP3, IGF2R, IGFBP4, IGFN1, IGSF3, IKBKB, IL11, IL1R2, IL20RA, IL22RA2, IL2RB, IL2RG, IL31RA, IL4, IL4I1, IL6, ILRUN, IMMP1L, IMPDH2, IMPG2, INAFM1, ING3, INHA, INO80E, INPPL1, INSYN2A, INTS10, INTS15, INTS2, INTS4, INTS7, INTS9, IPO4, IPO7, IQCN, IQSEC1, IQSEC2, IRF2, IRF2BP1, IRF7, IRGQ, IRS2, ISL2, ISM2, ITCH, ITFG1, ITGA3, ITGAD, ITGAM, ITGAX, ITGB1, ITGB2, ITGB3, ITGB4, ITIH2, ITSN2, JAKMIP3, JKAMP, JPH3, JUP, KALRN, KANK2, KANSL1L, KANSL3, KAT2A, KAT6B, KATNB1, KATNIP, KAZALD1, KAZN, KBTBD2, KCNC2, KCNH2, KCNH5, KCNH8, KCNK2, KCNN1, KCNQ5, KCNV2, KDELR1, KDM4B, KDM5C, KEL, KIAA0825, KIAA1210, KIAA1217, KIAA1549L, KIF11, KIF18B, KIF21A, KIF26B, KIF27, KIF3A, KIF9, KIRREL3, KLC1, KLF13, KLHL14, KLHL17, KLHL20, KLHL22, KLHL5, KLK14, KLK3, KLRG2, KMT2B, KMT2D, KMT5B, KNDC1, KNL1, KNOP1, KNTC1, KPNA1, KRABD3, KRT1, KRT74, KRT78, KRT85, KRTAP10-1, KRTAP5-3, KRTAP5-5, KSR1, L3MBTL2, LAIR1, LAMA1, LAMA3, LAMB2, LASP1, LCE1C, LCMT2, LCOR, LDB2, LDLRAD3, LDLRAD4, LECT2, LEPR, LEUTX, LGALS1, LGALS3, LHX3, LIAS, LIG1, LIMA1, LIMK2, LIN28B, LINS1, LIPN, LIX1, LMBR1, LMBRD2, LMNB2, LMNTD1, LMO3, LMTK1, LMTK3, LNPEP, LOXHD1, LOXL3, LPA, LPL, LRBA, LRCH3, LRFN5, LRP1, LRP1B, LRP4, LRP5, LRRC32, LRRC37A2, LRRC55, LRRC59, LRRIQ1, LRTOMT, LSP1, LSS, LTBP1, LTBP2, LUC7L3, LUZP2, LY6H, LYN, LZTS3, MACF1, MACROD2, MAEA, MAF, MAF1, MAGI1, MAN1C1, MAN2A2, MAN2C1, MANBA, MANSC1, MAP2K3, MAP3K19, MAP3K4, MAP4, MAP4K4, MAP7, MAP7D1, MARCHF11, MARCO, MARK1, MARK4, MAST1, MAST2, MASTL, MAT1A, MATK, MATN2, MAX, MBD5, MBD6, MBOAT2, MCHR1, MCM9, MCPH1, MCTP2, MCUB, MDFI, MDGA2, ME1, MEAK7, MED13, MED13L, MEF2C, MEF2D, MEGF10, MEGF8, MEGF9, MELTF, MEN1, MET, METTL18, METTL22, METTL25B, METTL6, METTL8, MEX3A, MFN1, MGAM, MIB2, MICAL3, MICALL2, MIDEAS, MIGA2, MINK1, MIPOL1, MITF, MLLT1, MLLT10, MLLT3, MLLT6, MMD, MMP10, MMP14, MMRN1, MMS22L, MOCOS, MOCS1, MON1A, MORN3, MPHOSPH9, MPND, MPZL3, MRC2, MRGPRX4, MRM3, MROH2B, MRPL16, MRPS31, MS4A13, MSH2, MSL1, MSRB1, MTA1, MTFP1, MTFR2, MTMR14, MTMR3, MTMR7, MTNAP1, MTNR1A, MTOR, MTR, MTRF1, MTUS1, MTX2, MUC12, MUC19, MUC2, MUC3A, MUC5B, MUL1, MX2, MYADM, MYCBP2, MYH11, MYH3, MYH6, MYH7, MYH7B, MYL4, MYL6, MYL6B, MYLK, MYLK4, MYO10, MYO18B, MYO1A, MYO1B, MYO1E, MYO5A, MYO5B, MYO6, MYO7A, MYO9A, MYO9B, MYOCD, MYOF, MYOM1, MYOT, MYPN, MYPOP, MYRF, N4BP2, NAA25, NAAA, NAALAD2, NAGLU, NALCN, NAV1, NAV3, NBAS, NBEA, NBEAL1, NBN, NBPF11, NBPF20, NCAN, NCAPD3, NCAPH2, NCEH1, NCKAP1, NCKAP1L, NCKAP5L, NCOA3, NCOR1, NCOR2, NDE1, NDEL1, NDOR1, NDRG2, NDUFS7, NDUFV2, NEB, NEDD9, NEGR1, NEK1, NEK2, NEK5, NEK6, NELFA, NELFB, NEXN, NF1, NFAT5, NFATC1, NFATC3, NFIB, NFIC, NFKB2, NFKBIB, NFXL1, NIBAN2, NIBAN3, NID1, NKAIN4, NKPD1, NKX1-2, NKX2-6, NLGN4X, NLRP1, NLRP14, NLRP2, NLRP5, NMBR, NMRK2, NMT1, NMT2, NOD2, NOL4, NOL8, NOSTRIN, NOTCH1, NOTCH3, NOVA1, NOX3, NOXO1, NPHP3, NPIPB4, NPLOC4, NPM1, NPRL3, NPY1R, NR2E1, NRBP1, NRG2, NRP2, NRXN1, NRXN2, NSD2, NSL1, NSMAF, NSUN7, NT5C3A, NT5DC2, NTAN1, NTM, NTN1, NTN5, NTNG2, NTPCR, NTRK3, NTSR2, NUB1, NUCLEOLIN, NUGGC, NUP153, NUP205, NUP210, NUP210L, NUP35, NUP58, NXN, NYAP1, OAS3, OBSCN, ODAD2, ODAM, OGA, OGDHL, OLFML2B, OMD, ONECUT1, OPLAH, OPRM1, OPTN, OR11H1, OR13J1, OR14C36, OR2L8, OR2M5, OR2T1, OR2T2, OR4A15, OR4A16, OR56B4, OR8H3, OSBPL10, OSBPL6, OSCAR, OSMR, OTOF, OTOG, OTOGL, OTUD4, OTUD7B, OXCT1, P2RY2, PABPC4, PACS2, PADI6, PAFAH1B2, PAGE5, PAIP1, PALM2AKAP2, PAM, PAN3, PANK4, PANX1, PAPLN, PAPOLA, PAPPA2, PARK7, PARL, PARP14, PARP3, PARP8, PARVB, PASD1, PASK, PATL1, PAX8, PAXBP1, PAXIP1, PBRM1, PCDH10, PCDH15, PCDH17, PCDH19, PCDHA1, PCDHA3, PCDHA4, PCDHA6, PCDHAC1, PCDHB2, PCDHB4, PCDHB5, PCDHB9, PCDHGA1, PCDHGA3, PCDHGB3, PCDHGB4, PCDHGB5, PCED1B, PCF11, PCID2, PCLO, PCNX1, PCNX2, PCOLCE2, PCSK1, PCSK5, PCSK6, PDCD1, PDE10A, PDE1C, PDE8B, PDGFRB, PDHA2, PDLIM5, PDS5A, PDS5B, PDZD2, PDZD9, PEAK1, PEAR1, PEMT, PER1, PER2, PER3, PFKFB4, PFKL, PGAP6, PGGHG, PGM2L1, PGM3, PGPEP1L, PGS1, PHACTR3, PHAF1, PHF14, PHF2, PHLDB1, PHLDB2, PHLPP1, PHYHIPL, PHYKPL, PI4K2A, PIEZO1, PIGG, PIGQ, PIK3C3, PIK3CB, PIKFYVE, PIN4, PIP5K1C, PITPNM1, PKD1, PKHD1, PKHD1L1, PKIG, PKM, PKP2, PLBD2, PLCB1, PLCB4, PLCE1, PLCL1, PLD1, PLD5, PLEC, PLEKHA4, PLEKHA7, PLEKHG1, PLEKHG3, PLEKHG4, PLEKHG6, PLEKHM2, PLPPR5, PLS1, PLXNA1, PLXNA2, PLXNA4, PLXNB3, PLXNC1, PLXND1, PM20D1, PML, PMS1, PNOC, POGZ, POLE, POLG, POLR3G, POMK, PON2, POTEC, POTEE, POTEG, POTEI, POTEJ, POU2AF1, POU3F2, POU3F4, PPAN, PPEF2, PPIP5K2, PPM1A, PPM1E, PPP1CA, PPP1R16A, PPP2R2C, PPP3CB, PPP4R4, PPP6R2, PPP6R3, PRAG1, PRDM10, PRDM14, PRDM16, PRDM5, PRDX2, PRELID3B, PREX1, PRG4, PRKAG2, PRKAR1B, PRKCD, PRKCSH, PRKDC, PRMT1, PRMT3, PRMT7, PROB1, PRPF38B, PRPSAP1, PRPSAP2, PRR5, PRR5L, PRRG3, PRTN3, PSD, PSG9, PSMA6, PSMB3, PSMB5, PTBP3, PTK2, PTPN13, PTPN14, PTPN18, PTPN2, PTPN5, PTPRC, PTPRD, PTPRN, PTPRS, PTPRZ1, PTRH2, PTX4, PWWP2B, PXDC1, PXDN, PXDNL, PYGO1, QKI, QPCTL, QRICH2, R3HDM1, R3HDM2, RAB17, RAB33A, RAB38, RAB3GAP1, RAB3IL1, RAB40C, RAB5B, RABEP2, RABGAP1L, RACGAP1, RACK1, RAD17, RAD50, RAD54B, RADIL, RAG2, RAI1, RALGAPA1, RANBP1, RANBP17, RAP1GAP, RAP1GDS1, RAPGEF1, RAPGEF5, RARA, RASAL2, RASGRF1, RBCK1, RBFOX1, RBFOX2, RBKS, RBM23, RBM39, RBM44, RBM48, RBM4B, RBM6, RBMS3, RBMXL3, RBPMS2, RC3H1, RDX, REC114, RECQL, RELCH, RERE, RETREG1, REV3L, REXO1, RFX3, RGPD4, RGS12, RGS19, RGS22, RHBDD2, RHBDF2, RHBDL3, RHCG, RHOV, RHPN1, RIMS1, RLN1, RMDN2, RMP64, RNASEH2A, RND1, RNF144A, RNF146, RNF183, RNF185, RNPS1, ROR1, RORA, RORC, RPA1, RPAIN, RPAP2, RPAP3, RPE, RPGRIP1, RPL22, RPL31, RPP40, RPRD1B, RPRD2, RPS2, RRAGC, RREB1, RSKR, RSPO1, RSPRY1, RTEL1, RTTN, RUBCNL, RUFY3, RUNDC3B, RUNX1T1, RUNX3, RUSC1, RUSC2, RYR1, RYR3, S1PR5, SAAL1, SACK1H, SAMM50, SASH1, SATB1, SBK3, SBNO2, SCAPER, SCIMP, SCMH1, SCN1A, SCN3A, SCN4A, SCN5A, SCN7A, SCN8A, SCOC, SCRIB, SCRN3, SCUBE1, SDCCAG8, SDHAF2, SDHC, SDK1, SEC14L1, SEC14L5, SEC22C, SEC31A, SEC61A1, SEH1L, SEL1L3, SELENBP1, SELENON, SEMA3C, SEMA3F, SENP2, SENP3, SENP6, SERAC1, SERPINB10, SERPINB5, SERPINB6, SESN2, SETD1A, SETD1B, SETD7, SEZ6L, SFMBT2, SGCG, SGO1, SGSH, SH2B2, SH2D3A, SH3D19, SH3PXD2B, SH3TC1, SHANK2, SHC2, SHE, SHISA7, SHKBP1, SI, SIGLEC12, SIGLEC6, SIN3A, SIN3B, SIPA1L2, SIRAL2, SIRT6, SIX5, SKIC3, SKOR1, SLC10A6, SLC12A1, SLC14A2, SLC15A4, SLC16A1, SLC16A9, SLC19A1, SLC1A5, SLC22A23, SLC23A1, SLC23A2, SLC24A1, SLC24A4, SLC25A13, SLC25A21, SLC25A34, SLC26A3, SLC26A8, SLC26A9, SLC29A1, SLC29A2, SLC2A1, SLC2A12, SLC2A14, SLC2A4, SLC2A8, SLC30A2, SLC34A2, SLC35B4, SLC35D1, SLC36A1, SLC36A4, SLC38A10, SLC38A6, SLC38A8, SLC38A9, SLC39A3, SLC43A3, SLC49A3, SLC4A11, SLC51A, SLC5A1, SLC5A9, SLC60A1, SLC67A1, SLC6A13, SLC6A18, SLC6A2, SLC6A4, SLC8A3, SLC9A9, SLC9C2, SLCO5A1, SLF1, SLFN14, SLIT2, SLX4, SMARCA2, SMARCC1, SMC2, SMC4, SMC6, SMCHD1, SMCO2, SMG1, SMOX, SMPD3, SMPDL3B, SMTN, SMU1, SMURF1, SNAP91, SNRNP200, SNUPN, SNX2, SNX20, SNX22, SNX8, SORCS1, SORL1, SORT1, SOS2, SOX2, SOX30, SP100, SP7, SP8, SPAG16, SPAG17, SPAG6, SPATA13, SPATS2, SPATS2L, SPECC1, SPEF2, SPEG, SPG21, SPMAP2, SPMAP2L, SPMIP2, SPON1, SPPL2B, SPPL3, SPRED1, SPSB3, SPTA1, SPTBN5, SPTSSB, SQOR, SRCAP, SRCIN1, SREBF2, SRGAP3, SRPK2, SRR, SRRT, SSC5D, SSH2, SSUH2, ST6GAL2, ST7L, STAG1, STAG2, STAR, STAT3, STAU2, STC2, STIL, STIP1, STK10, STK11, STK25, STK36, STK38L, STOML1, STON2, STPG1, STRA6, STRADB, STT3A, SUCLG1, SULF2, SULT4A1, SUN2, SUPT5H, SUSD2, SVOPL, SWT1, SYCP1, SYCP2L, SYMPK, SYNE1, SYNE2, SYNGAP1, SYNPO, SYT1, SYT11, SYTL1, SYTL2, SYVN1, SZT2, TACR3, TAF2, TAF4, TAF5L, TAF6, TAFA2, TANGO6, TAOK1, TAOK2, TARP, TAS1R1, TAS1R2, TAS2R9, TASP1, TBC1D16, TBC1D2, TBC1D28, TBC1D31, TBC1D5, TBP, TBX2, TBX3, TBX6, TCF7L2, TCFL5, TCIRG1, TCN2, TCTN1, TECTA, TELO2, TENM3, TENM4, TENT4A, TEP1, TERT, TESK2, TEX15, TFDP1, TFPI, TFPT, TG, TH, THNSL1, THNSL2, THOC1, THRAP3, THRB, THSD7B, THUMPD1, TIA1, TIAM2, TIGAR, TIGD4, TIMM17A, TIMM50, TIPARP, TIPE2, TJP2, TLE1, TLL1, TLN1, TMC6, TMC7, TMEM106B, TMEM126A, TMEM131, TMEM132C, TMEM14B, TMEM168, TMEM18, TMEM184A, TMEM196, TMEM214, TMEM245, TMEM248, TMEM255B, TMEM263, TMEM59L, TMEM63B, TMEM64, TMEM79, TMEM8B, TMF1, TMIGD2, TMOD2, TMPRSS6, TMTC1, TMTC4, TMX4, TNFAIP1, TNIK, TNK2, TNNI2, TNNI3, TNR, TNRC6C, TNS1, TNS2, TOMM70, TOP2B, TOP3A, TOPAZ1, TOPORS, TP53BP2, TP63, TPD52L1, TPGS1, TPH2, TPM3, TPM4, TPO, TPRG1, TPST2, TPTE2, TRA2A, TRAF7, TRAK2, TRAM1L1, TRAPPC13, TRDN, TRHDE, TRIM11, TRIM2, TRIM21, TRIM22, TRIM3, TRIM32, TRIM51, TRIM7, TRIO, TRIP11, TRIP6, TRMT1L, TRMT44, TRNAU1AP, TROAP, TRPC3, TRPC7, TRPM1, TRPM5, TRPV1, TRRAP, TSC2, TSEN15, TSHZ3, TSNARE1, TSPAN16, TSPAN7, TSPO2, TSPY4, TTC17, TTC19, TTC27, TTC3, TTC39A, TTC39B, TTK, TTN, TTYH1, TUBB3, TUBB6, TUBGCP4, TUBGCP5, TULP4, TUT4, TXNDC12, TXNDC16, TXNRD2, U2SURP, UAP1L1, UBA7, UBE2E2, UBE2F, UBE2K, UBE2Q1, UBE2Q2, UBE2V1, UBE3C, UBE4A, UBE4B, UBN1, UBR1, UBR3, UBR5, UBXN2A, UBXN2B, UBXN4, UBXN7, UCKL1, UFM1, UGDH, UGGT1, UHRF1, UHRF2, ULK1, UNC13A, UNC13C, UNKL, UPF1, UPP1, URB1, USH1C, USH1G, USH2A, USP14, USP17L20, USP17L7, USP19, USP20, USP28, USP30, USP35, USP5, USP54, USP9Y, UTP11, UTP20, UTP4, UTRN, VAC14, VAV3, VCL, VEGFC, VIRMA, VLDLR, VMA22, VPS13A, VPS13C, VPS13D, VPS16, VPS35L, VPS37B, VPS51, VPS53, VPS9D1, VRK3, VSIG2, VSTM2L, VTCN1, VTI1B, VWA5B1, WASHC4, WASHC5, WDFY2, WDFY3, WDFY4, WDR20, WDR24, WDR33, WDR62, WDR81, WDR90, WEE2, WFIKKN1, WFIKKN2, WNK2, WNT1, WNT4, WNT6, WRN, WT1, WWC1, WWC3, WWOX, WWP2, XAB2, XIRP2, XKR7, XPO4, XPO6, XXYLT1, XYLT2, YTHDC2, YWHAZ, ZAN, ZBED4, ZBTB10, ZBTB35, ZBTB38, ZBTB4, ZC3H11D, ZC3H15, ZC3H3, ZCCHC2, ZCCHC4, ZDHHC11, ZDHHC16, ZDHHC17, ZDHHC2, ZDHHC20, ZDHHC7, ZFHX3, ZFHX4, ZFP36L1, ZFP69B, ZFPM1, ZFR2, ZFTA, ZFYVE26, ZFYVE28, ZIC3, ZMYM6, ZMYND11, ZNF107, ZNF148, ZNF189, ZNF226, ZNF239, ZNF248, ZNF253, ZNF257, ZNF267, ZNF292, ZNF318, ZNF37A, ZNF397, ZNF420, ZNF423, ZNF430, ZNF442, ZNF444, ZNF445, ZNF451, ZNF468, ZNF470, ZNF473, ZNF483, ZNF512B, ZNF516, ZNF550, ZNF556, ZNF579, ZNF589, ZNF595, ZNF618, ZNF620, ZNF624, ZNF625, ZNF628, ZNF629, ZNF668, ZNF671, ZNF675, ZNF678, ZNF682, ZNF727, ZNF735, ZNF74, ZNF746, ZNF75A, ZNF763, ZNF766, ZNF773, ZNF774, ZNF800, ZNF804B, ZNF831, ZNF839, ZNF845, ZNF850, ZNFX1, ZSCAN10, ZSCAN18, ZSCAN20, ZSCAN9, ZSWIM1, ZSWIM6, ZXDC
